Paper: PMC10719660
Gene lists read by software from the paper's tables and supplementary files (Rummagene). Names were converted to human gene symbols, whatever the organism studied; row order is not kept.

Column: TCA-14-3433-s002.xlsx-Sheet1-Tumor_proliferation_rate
Caption: was increased in micropapillary lung adenocarcinoma in the TCGA cohort (Figure 3c and Table **S2**)  Table S2. Gene Set Variation Analysis(GSVA) and its references  Click here for additional data file
Genes (15): MKI67, CETN3, BUB1, MCM6, AURKB, PLK1, CCND1, MYBL2, CDK2, CCNE1, CCNB1, MCM2, AURKA, E2F1, ESCO2

Column: TCA-14-3433-s002.xlsx-Sheet1-Hypoxia
Genes (15): TPI1, ACOT7, NDRG1, LDHA, CDKN3, ADM, ALDOA, P4HA1, VEGFA, MRPS17, MIF, TUBB6, SLC2A1, ENO1, PGAM1

Column: TCA-14-3433-s002.xlsx-Sheet1-Glycolysis
Genes (200): SLC37A4, EGFR, TPBG, SLC35A3, CHST12, TGFBI, CHPF, PLOD1, IER3, SDC1, PLOD2, CENPA, B4GALT7, ANKZF1, ARTN, KIF2A, ALDOA, MDH1, AK4, PFKP, PSMC4, PPIA, CHST6, STC2, CHST4, PMM2, B3GNT3, AURKA, B3GALT6, GLCE, FUT8, PGLS, EXT2, FAM162A, B3GAT3, HOMER1, CASP6, CLDN3, RBCK1, SOD1, CTH, AGL, GALK2, HS6ST2, P4HA1, PPP2CB, GCLC, COL5A1, SLC16A3, PDK3, B4GALT2, MET, GAL3ST1, IDH1, IGFBP3, FBP2, ALDOB, SAP30, BPNT1, ANG, HS2ST1, SDC2, ZNF292, B4GALT1, CHST2, PFKFB1, ALDH9A1, GMPPB, GNE, PGK1, ENO2, UGP2, SPAG4, ELF3, CAPN5, ANGPTL4, GPC4, PKP2, KIF20A, DLD, DPYSL4, CYB5A, MERTK, GYS2, AK3, GPC3, VLDLR, RRAGD, FKBP4, GNPDA1, GMPPA, PGAM2, COPB2, MPI, ADORA2B, ALG1, NT5E, GFUS, NDUFV3, GALK1, MDH2, IDUA, GAPDHS, NASP, AGRN, DDIT4, PGAM1, CHST1, GALE, PRPS1, QSOX1, POLR3K, CHPF2, MIOX, NDST3, LDHA, TALDO1, ISG20, EFNA3, ARPP19, PYGL, NSDHL, PPFIA4, STMN1, GOT1, TKTL1, PYGB, CLN6, IRS2, SRD5A3, B4GALT4, LHPP, SDC3, COG2, GPR87, CITED2, HMMR, EXT1, GPC1, BIK, ERO1A, B3GAT1, ENO1, XYLT2, EGLN3, CACNA1H, SDHC, PC, TPI1, GYS1, SLC25A10, G6PD, VCAN, ME1, SOX9, ME2, PAXIP1, TPST1, HSPA5, ECD, RPE, DEPDC1, HDLBP, NANP, TXN, CDK1, MXI1, GFPT1, KDELR3, AKR1A1, DCN, CLDN9, LDHC, MED24, CD44, PGM2, LHX9, STC1, PAM, P4HA2, MIF, GUSB, SLC25A13, VEGFA, PKM, HAX1, ALDH7A1, TFF3, HK2, ABCB6, NOL3, TGFA, IL13RA1, GLRX, CXCR4, RARS1, LCT, DSC2, GOT2, PHKA2

Column: TCA-14-3433-s002.xlsx-Sheet1-Lactate_transmembrane_transporter_activity
Genes (6): SLC16A8, SLC5A12, SLC16A1, SLC16A7, SLC16A3, SLC5A8

Column: TCA-14-3433-s002.xlsx-Sheet2-Fibrillar_collagens
Genes (11): COL10A1, COL5A1, COL3A1, COL1A1, LOX, FN1, COL5A2, COL11A1, PLOD2, COL1A2, COL4A1

Column: TCA-14-3433-s002.xlsx-Sheet2-Matrix_remodeling
Genes (12): CA9, MMP11, MMP3, MMP9, MMP1, LOX, MMP2, ADAMTS4, MMP7, PLOD2, MMP12, ADAMTS5

Column: TCA-14-3433-s002.xlsx-Sheet2-EMT_signature
Genes (7): CDH2, SNAI1, TWIST1, TWIST2, ZEB1, ZEB2, SNAI2

Column: TCA-14-3433-s002.xlsx-Sheet2-Epithelial_mesenchymal_transition_EMT
Genes (200): PCOLCE2, LOXL2, SFRP1, QSOX1, PVR, NTM, BDNF, ACTA2, COL4A2, TFPI2, TGFBR3, SNTB1, SDC4, TPM1, VIM, MMP14, COL5A2, CD44, IL15, POSTN, CXCL12, MYLK, IGFBP2, CCN1, AREG, FLNA, RGS4, SLC6A8, MGP, SPARC, SFRP4, LRRC15, LAMA2, PLAUR, THBS2, ABI3BP, SERPINE2, CALD1, FSTL3, DPYSL3, ITGB3, FBLN2, FBLN5, COL11A1, COL5A1, WIPF1, EFEMP2, CRLF1, LAMC1, FBN2, PTX3, MMP2, THY1, CTHRC1, MATN3, DST, GADD45B, COL4A1, LUM, LAMC2, LAMA1, DKK1, ANPEP, ID2, TAGLN, SGCB, COL5A3, NT5E, LOXL1, SCG2, MAGEE1, ITGA2, PRRX1, ITGB1, VEGFA, GREM1, DCN, COL16A1, FZD8, MMP1, COL6A2, CDH6, COMP, SLIT3, ENO2, COL1A2, BGN, PLOD2, GAS1, VCAN, FBLN1, IL32, SPOCK1, ELN, SGCG, SERPINE1, MEST, PMEPA1, FERMT2, CALU, PLOD3, ITGB5, LGALS1, TGM2, FUCA1, PDGFRB, FN1, TGFB1, GPC1, GPX7, COPA, IGFBP3, CXCL6, PDLIM4, LOX, SAT1, ADAM12, ITGA5, FAP, IL6, CXCL8, JUN, GADD45A, COLGALT1, MXRA5, GJA1, MSX1, MYL9, GLIPR1, TNFRSF12A, SERPINH1, TNC, SLIT2, CD59, EDIL3, NOTCH2, TIMP3, GEM, P3H1, BMP1, FBN1, PRSS2, IGFBP4, FMOD, LAMA3, PCOLCE, FGF2, HTRA1, COL12A1, SNAI2, CDH11, PMP22, NID2, SDC1, PPIB, ECM2, TPM2, CAP2, FSTL1, NNMT, SPP1, COL8A2, THBS1, CXCL1, ITGAV, VCAM1, COL1A1, CAPG, TGFBI, COL6A3, RHOB, VEGFC, LRP1, CCN2, ECM1, PTHLH, APLP1, BASP1, TNFRSF11B, WNT5A, FOXC2, SGCD, INHBA, MCM7, MMP3, TPM4, TNFAIP3, CADM1, DAB2, TIMP1, FAS, MFAP5, CDH2, COL7A1, OXTR, MATN2, PFN2, COL3A1, EMP3, PLOD1
